Paper: PMC1459181
Gene lists read by software from the paper's tables and supplementary files (Rummagene). Names were converted to human gene symbols, whatever the organism studied; row order is not kept.

Column: 1471-2407-6-96-S4.xls-Table_S3_Stability_genes-symbol; 1471-2407-6-96-S5.xls-Table_S4_E2F_genes-symbol
Caption: for associations between gene expression and copy number aberrations by developing a list of **4**  Additional File 4Additional file 4 – Supplementary Table 3. Genome stability genes and associations with copy number aberrations Provides information on 426 genome stability genes and associations with copy number aberration types  Click here for file
Genes (374): CENPH, XAB2, TUBE1, MGMT, POLD4, CCNE2, CDKN2B, RAD50, MARK4, HUS1, PRIM2, TERF2, OGG1, TXNL4B, CDKN2C, CDK2AP1, CDC27, PTTG1, E2F7, GTF2H1, RABGAP1, RIF1, E2F5, CUL1, APTX, RAD18, ORC5, TK1, TEP1, NCAPH, SMC3, CHEK1, NEK4, ERCC1, CCNE1, MCM6, MNAT1, CDK7, CDC23, KNTC1, RAN, CDK6, HCFC1, RAD51C, MUTYH, RAD23B, CDKN1B, GTF2H2, CDC34, CHTF18, CENPB, CCNG2, NAP1L1, LATS1, DUT, RASSF1, TPX2, POLE4, KATNA1, POLA2, RAD51D, MRE11, RAP1A, KIN, POLQ, MCM5, KATNB1, SLC4A5, POLA1, TNKS2, TERF1, CHAF1B, KIF15, KIF22, POLN, SMC1B, BTG4, SKP1, UNG, CDKN1A, ORC4, ORC6, CENPC, ALKBH1, ANAPC4, KIF20B, RAD54B, CDC20, MDM2, CNNM1, ESPL1, RFC5, APEX1, TUBG1, LIG4, CDKN2A, TREX2, CYB561D2, DCTN4, XRCC1, XRCC4, GADD45G, UBE2B, RB1, CCNB3, CDK2, TUBGCP5, CETN3, RFC1, ANAPC7, FANCD2, CCND1, CDC14A, SMC4, RNASEH2A, BRSK1, TXNL4A, ANAPC11, FANCE, NEK11, TERF2IP, CDC25A, CCNA1, PURA, PCNA, E2F1, CCNF, RECQL4, POLD2, POT1, MCM2, TOP3B, MLH3, CDC25B, MSH5, CNOT12, MCM7, FANCF, UBA1, ATM, ZW10, HMGB2, RRM2B, DNTT, NEIL2, PLK1, RAD21, MAPRE1, TACC2, CDC25C, FANCA, ERCC3, NDC80, CCNG1, PPP1CC, ORC1, NEIL3, RAD51B, RRM1, MAD1L1, TENT4A, PRKDC, APEX2, AURKB, RRM2, POLE, TOPBP1, MAD2L1, UBE2A, CETN2, DYNC1H1, CDKN1C, AURKC, BRCA1, RFC3, NUDT1, RAD51, BARD1, MIS12, CCND2, ERCC6, FANCB, RAD51AP1, PRIM1, AURKA, CDK3, PPP5C, EXO1, NEK3, CCNB2, TTK, ANAPC13, TOP1, TUBD1, XRCC3, CDC6, BRIP1, NEIL1, WEE1, XRCC5, CDK10, ERCC8, DCTN2, TYMS, RTEL1, DCTN3, H2AX, CDC45, CHAF1A, PLK4, GTF2H4, RFC2, FEN1, POLE2, MCM4, SMC2, POLE3, CDKN2D, SMC1A, FANCL, ORC3, LIG1, PLK3, RAD1, RAE1, NIN, NF1, NPM1, MYBL2, CKS1B, ACD, DNMT3B, E2F4, KLF4, REPIN1, XPC, TUBGCP3, PIN1, CKS2, TREX1, ORC2, SPAG5, MYC, STAG2, BLM, RECQL, FANCC, GAS1, MSH6, PRC1, USP16, TUBG2, XPA, TNKS, CCND3, RBL2, RAD54L, NEDD9, MSH3, POLK, MAD2L1BP, RUVBL2, GTF2H3, ESR1, DKC1, AKAP8, PNKP, RAD9B, POLD3, BUB1, CENPE, POLI, FBXW7, GAK, PMS1, XRCC2, PLK2, LIG3, KIF11, SFN, MCM3, POLH, FANCG, ANAPC2, REV3L, TP53, POLD1, PMS2, NUMA1, DDX11, TDG, MSH2, POLM, DDB2, DCLRE1C, RPA3, ERCC2, GTSE1, PRMT5, CHEK2, KIF23, PARP1, CCNA2, ATRX, E2F2, RAD23A, CDKN3, KIF4A, MCM3AP, MKI67, UVRAG, WRN, CDC7, CCNB1, KIF2C, NEK2, MCM8, POLL, RPA2, FOXN3, RAD52, ZNRD2, CDC26, APC, BTG2, RFC4, UBE2C, RECQL5, MAD2L2, SPC25, STAG1, GMNN, GADD45A, ANAPC1, ERCC4, RBL1, FBH1, TUBGCP2, INCENP, REV1, RAD17, CENPA, TERT, RAD9A, ERCC5, BIRC5, RNF19A, MPG, BIRC2, USP1, BRCA2, CETN1, NEK1, POLB, BUB1B, MLH1, ATR, TINF2, RPS3, CDK4, PCM1, PARP3, HMGB1, PKMYT1, RPA1, PARP2, MUS81, BUB3, DDB1, NAE1, MCM10, E2F3, MSH4, HAUS1

Column: 1471-2407-6-96-S4.xls-Table_S3_Stability_genes-AltName; 1471-2407-6-96-S5.xls-Table_S4_E2F_genes-AltName
Genes (413): H2AX, CCND1, KIF4A, RAD52, CDC25B, RRM2, PARP2, CCNA1, ANAPC10, FANCA, CCNB1, RAD51B, RASSF1, CCNB2, MAD2L1, DCTN3, CDK3, MDM2, RECQL5, MKI67, KIF20B, GTF2H1, MCM7, DDB1, KIFC1, REV1, ERCC4, RAD54B, CDKN2C, DCLRE1C, ANAPC11, POLE2, UVRAG, FBXO5, DUT, ESR1, RAD9A, FOXN3, CDK2AP1, EMSY, PRMT5, MYC, ATMIN, XPA, MUS81, RBL2, INCENP, BARD1, CHFR, CCNF, RRM2B, SPAG5, TK1, ANAPC1, SMC1B, RAD51C, TENT4A, CDC14A, TXNL4A, GMNN, CENPE, CDK2, MLH1, USP16, CDK10, ALKBH1, XRCC6, PML, RFC3, USP1, KIF22, XRCC4, APTX, BLM, E2F7, CDKN1C, SKP1, E2F5, SPC25, GTSE1, CUL1, MDC1, NEK2, MCM3AP, XRCC2, RAD9B, TUBD1, TOP2A, MLH3, PTEN, TACC2, RTEL1, MAD1L1, KRAS, TYMS, FZR1, CCND3, TUBE1, PTTG1, CKS2, NDC80, ANAPC7, CKS1B, RBL1, CHEK2, CDK4, ANAPC13, RFC2, RPS3, ATRX, ANAPC2, TOP2B, NPM1, LATS1, CCNE2, CDC23, TUBG2, FANCG, HMGB1, MIS12, NEIL2, KIF23, BUB3, BRIP1, MUTYH, NUMA1, CDC45, KATNA1, MSH4, TOP1, POLM, SMUG1, BRCA2, DERPC, ERCC5, PCM1, FANCL, PARP1, TPX2, FANCB, DYNC1H1, DCTN1, TUBG1, CETN1, CETN2, BUB1B, PRKDC, KIF2C, RAD23A, POLE, OGG1, CENPH, CDT1, APEX1, TDG, N4BP2, SUGT1, PMS2, MCM6, RAD21, KIF15, WRN, NIN, RCC1, DNTT, NEIL3, TERF1, FBH1, CHAF1B, PRPF19, PRIM2, SMG6, HCFC1, GAK, ATM, ESPL1, MAD2L1BP, BTG4, TERF2IP, CDC6, NEK11, RAD54L, CDK7, DCTN2, TNKS, BTG2, CCNA2, TINF2, E2F1, ATR, CCND2, SMC1A, ORC2, POLL, LIG4, POLE3, AKAP8, GTF2H2, RAD50, RAD17, POLD4, GADD45A, XAB2, MCM2, FANCD2, RIF1, DDB2, DNA2, POLA1, UBE2A, FANCE, BUB1, MNAT1, TERT, RAD23B, ZW10, CDC27, RAE1, RAD51D, CDKN3, MCM10, AURKA, ANAPC5, POLN, CDC25A, POLQ, PRC1, ERCC6, CDC25C, MARK4, PPP1CC, KNTC1, NEK9, CDKN2D, MCM5, PNKP, PCNA, AURKB, PLK4, CDC34, POLA2, RPA1, TP53, CDKN2A, SASS6, KIN, RPA3, XPC, NCAPH, CDKN1B, SMC4, NAP1L1, PINX1, NF1, CDC16, CDC26, GTF2H3, DCTN4, CCNB3, POLD2, RNASEH2A, TNKS2, BRSK1, TUBGCP3, PLK2, SMC2, POLD1, RNF19A, LIG1, TOP3B, TTK, RAP1A, ERCC8, DSCC1, CHEK1, PRIM1, RAD51, CETN3, MSH3, LIG3, KLF4, CENPF, SKP2, RECQL4, ATRIP, MPG, FANCF, MAPRE1, MCM8, RAN, POLE4, AURKC, UBE2C, ZWINT, APEX2, POLK, NAE1, POLD3, PARP3, RFC1, FANCC, RUVBL2, MGMT, ZNRD2, ORC3, CENPB, RFC4, PBRM1, RPA2, CCNG2, UBE2B, CDKN1A, REV3L, CDKN2B, TEP1, TUBGCP2, BIRC2, MAD2L2, E2F3, KIF3C, WEE1, MSH2, DDX11, CDK6, ACD, POLI, TDP1, RFC5, CCNE1, KATNB1, DNMT3B, MCM3, CCP110, NEK4, PPP5C, PLK3, GTF2H4, NUDT1, CDC7, POLB, RAD18, CENPA, MYBL2, ORC5, ERCC1, CCNG1, SFN, CDC20, UNG, FBXW7, E2F2, POLH, NEK3, RABGAP1, XRCC5, MRE11, APC, PURA, STAG1, CNNM1, XRCC3, SMC3, HELB, PKMYT1, RAD1, TUBGCP5, MCM4, HUS1, NEDD9, CENPC, REPIN1, ORC1, KIF11, TREX2, CNOT12, HAUS1, RRM1, RB1, FEN1, CHAF1A, TP53BP1, ERCC2, BRCA1, GADD45G, XRCC1, ERCC3, DKC1, PIN1, RAD51AP1, UBA1, PLK1, SIRT2, STAG2, BIRC5, NEIL1, PMS1, GAS1, ORC6, TXNL4B, E2F4, HMGB2, ANAPC4, TOPBP1, ORC4, POT1, CHTF18, MSH6, RINT1, MSH5, EXO1, CYB561D2, NEK1, RECQL

Column: 1471-2407-6-96-S4.xls-Table_S3_Stability_genes-gene; 1471-2407-6-96-S5.xls-Table_S4_E2F_genes-gene
Genes (363): INCENP, CHEK2, SPC25, POLD4, FANCL, MYC, FANCC, RINT1, BIRC5, FBH1, POLA2, CETN2, PRPF19, PMS1, CUL1, DDX11, KATNA1, TOPBP1, NEIL1, PTTG1, CETN1, NAP1L1, CCND1, BUB1, AKAP8, NF1, NDC80, RAD51D, CCNA1, MRE11, BRCA2, RAD9A, REPIN1, RAN, POT1, HELB, LIG3, DDB1, POLE4, DKC1, MPG, CCNB1, KATNB1, MDC1, RFC2, PRIM1, POLE3, POLM, SMG6, GTSE1, TUBGCP5, AURKA, RNF19A, DCTN4, KIF11, ERCC8, RAD51C, CDC6, PCM1, UBE2B, MARK4, H2AX, APEX1, PARP1, ATRX, KIF2C, CENPH, POLD1, UNG, GADD45A, WEE1, HUS1, EXO1, MCM5, FANCD2, PLK3, STAG2, TERF2IP, MAPRE1, NEIL2, NIN, RAD23B, CDKN2D, CDC45, RECQL, CYB561D2, E2F1, CDC25C, FANCB, POLQ, CDC25A, TINF2, TYMS, BARD1, PLK1, CNNM1, LIG1, PRC1, CNOT12, PRKDC, CDC7, BLM, ORC3, CCNE2, LIG4, ZW10, BRSK1, ERCC4, NCAPH, APC, PARP3, MNAT1, ANAPC2, CENPB, KIFC1, TXNL4B, CDKN3, CCNA2, RFC3, CCP110, TUBD1, MUTYH, ORC6, TPX2, ORC5, PNKP, MAD2L1, POLD3, RAE1, FANCA, RABGAP1, POLB, CDKN2C, RRM2, ATR, AURKB, RAD17, ATM, MCM2, NEDD9, KIF15, MLH3, XRCC1, RAD21, CDC20, TUBGCP2, UBE2C, TOP2B, MLH1, USP1, NEK3, MCM6, DNTT, WRN, TOP3B, NEK4, ERCC2, MAD2L2, TACC2, BRIP1, TUBE1, TOP1, TNKS2, DNA2, DNMT3B, POLA1, DCLRE1C, MCM10, MGMT, ALKBH1, KIF23, TUBG1, SIRT2, CCNE1, PRIM2, DCTN3, SMC1B, N4BP2, ANAPC7, CDK4, SPAG5, CHAF1A, CDC25B, HMGB2, RRM1, DDB2, MCM3, CDC16, RAD54L, TK1, RFC1, KLF4, NUMA1, GADD45G, PLK2, RB1, ANAPC5, CDK2AP1, RAD51, MSH3, TEP1, POLE, OGG1, CDKN2A, MSH4, XPC, RIF1, ANAPC1, CCNG1, RAD51AP1, CDC34, FZR1, PKMYT1, TUBG2, CETN3, TP53BP1, FANCG, ORC4, MUS81, FBXW7, RAD23A, LATS1, GMNN, CDC23, RAD18, NEIL3, RASSF1, CDKN1B, RAD51B, TNKS, MCM4, CENPE, SASS6, TUBGCP3, MDM2, POLN, MCM8, MIS12, PARP2, ERCC6, PLK4, ERCC1, REV1, KIF3C, XRCC4, TOP2A, FANCF, MSH2, KIF22, APEX2, KIF4A, CDK2, ATMIN, PTEN, TENT4A, AURKC, BUB3, BIRC2, CHEK1, SKP1, APTX, ESPL1, SMC2, RPA3, ANAPC11, POLD2, CDK6, CDT1, POLE2, TDG, PPP1CC, HMGB1, CENPC, CDC26, MAD1L1, XAB2, PPP5C, TDP1, ANAPC13, CDC27, MCM3AP, XRCC2, DSCC1, NEK11, KIN, RECQL5, PCNA, RFC5, RBL1, ANAPC4, CDKN1A, TP53, SMC4, KIF20B, RAD1, DYNC1H1, XRCC3, XPA, ACD, CCNG2, BUB1B, ZNRD2, UVRAG, RECQL4, RCC1, TTK, FBXO5, CCNF, RUVBL2, MYBL2, RAD50, CKS1B, PML, BRCA1, CDK3, TERT, POLL, RPS3, PMS2, E2F4, NPM1, RNASEH2A, FEN1, ORC2, RAD54B, CHAF1B, RAD9B, MAD2L1BP, RTEL1, CDK7, KNTC1, PRMT5, FANCE, PBRM1, RFC4, CCNB2, PINX1, POLH, RPA2, PIN1, NEK2, TREX2, SMC1A, DERPC, NEK1, MCM7, MSH6, CKS2, ERCC3, POLK, RAD52, REV3L, CDC14A, POLI, ERCC5, ORC1, RPA1, NUDT1, CENPA, RBL2, UBA1, ZWINT, STAG1
